Gene lists read by software from the paper's tables and supplementary files (Rummagene). Names were converted to human gene symbols, whatever the organism studied; row order is not kept.

Genes (2276): RACGAP1, IPO4, BUB1, MYH9, IGF1R, PLOD1, USP39, NOL12, ZNF652, ESD, TBL3, WNK1, UBE2C, NANOG, GNPDA1, ACACA, FH, ITPKA, DLX1, KIF1B, SSNA1, RBM12, MCM8, UTP6, LPCAT1, WAPL, MAVS, SCRN3, ACTN4, WDR62, SLF2, SPCS3, LYRM2, ADCY9, ANAPC1, OIP5, ADNP, VXN, ZNF165, KDSR, RPIA, DBF4B, KYAT1, GEMIN5, BCLAF1, ATAD3C, GFRA3, STX16, APPL1, WDCP, THBD, MET, AKT1, DLL1, ZNF813, UBP1, FUNDC2, QNG1, EMC7, NLRC5, PLA2G2D, HAND2, CXCL9, AKAP6, SRD5A1, ZNF814, CALD1, THOC2, CCP110, OSBPL6, KXD1, GMNN, KBTBD6, EPM2A, IQGAP1, IGDCC3, AMACR, RTKN2, SFPQ, PABPC1, RAE1, PLPBP, CD24, CD83, H3C13, ENKD1, SCD, HYLS1, CFLAR, PUS7, SAP30, EAF2, RRAS, GSS, SLC2A14, NDC80, ATG12, CHAF1B, ACTR2, ULBP2, COQ7, NT5E, CDON, NFKB2, CDC50A, EMC6, SEC23B, SHMT2, NCOA1, C1QTNF3, PHETA2, NDRG1, INO80D, B3GALNT1, ABI2, BARHL1, CYB5B, PEF1, APOLD1, UBL4A, COPRS, TIFA, IGFBP5, IDI1, DDAH1, CCDC150, TRIB3, IER5, DGKZ, MCM5, HRK, SS18, IPO9, NCAPH2, SPRED2, PSMA7, SANBR, POLE2, TFG, EML1, RNFT1, FOSL1, RPS10, HAUS3, SHOC2, SLC16A14, EFHD1, CDC5L, NUP42, WBP11, KLF4, ZSWIM7, KLHL42, KANK2, NT5DC3, GCA, NMI, MAGI1, RPS18, CDC25C, DDX3X, PCGF5, EIF2AK3, REEP3, ABCF2, PIGX, RPL26, CHTF18, H3C3, EPB41L2, TNPO3, SHISA9, TRAT1, ESPL1, TMEM33, SLC1A4, DRC11, GBF1, HIRIP3, BCL2L11, BNIP2, BCL10, MTMR12, EEFSEC, SLC25A10, APC, WDR77, SLC39A8, SMC4, TDP1, TXLNA, MTDH, SRSF10, AP3M2, DHFR, SLC4A7, PEA15, SLC19A2, LCOR, GMPPB, AP2M1, H1-10, ITGB1, SRF, PRAP1, RPL27A, ATAD5, LMOD3, CUL4A, PTPN14, SLC39A1, GPATCH11, FOXP1, DNMT3A, CHDH, RTKN, XRCC1, POLR2A, TUBB3, MAP4, XPO1, NUCKS1, HSPH1, CHTOP, ANAPC10, BCOR, CDK14, RWDD2A, RAB11FIP4, NSF, TNFRSF1A, NFKBIZ, SLC35D2, HUWE1, ARID1A, MYLK, PAWR, QDPR, MYCN, C9orf40, FAM110C, LOXL1, VAMP2, ALDH7A1, DRG1, UTP14A, SNX12, CORO1B, SNRK, KCNC3, MPST, LMNB2, CYP51A1, GIGYF2, NUCLEOLIN, RNF19B, PNKD, LYPLA1, SYT7, HSPA2, ZYG11A, ALDH9A1, STAT1, VHL, H1-4, NPTXR, E2F6, KPNA2, CHPF2, H2AC14, SESN2, ZBTB6, RAB40B, PRKAR1A, UVRAG, PLK4, DNAJC9, ERICH5, PFN1, LONP2, BAG6, CNTNAP3, HEATR3, KRT19, RCC1, NAA20, ACSL1, TGFBR2, DTL, FZD7, AP2A2, CDKN2D, RAD21, GREB1, LRIG1, MAP4K2, HIBADH, CCND1, KIF2C, EPPK1, SMG5, ACSL4, FOXA1, LPGAT1, CHPT1, CAD, BCKDHA, DNAJB5, UBE2D1, STRADB, PEX26, CYBB, DCTPP1, DONSON, CFL1, BUB3, KLHL27, NPHP3, JPT2, RPS21, H3C8, PHTF1, ERCC3, CREBZF, AXIN2, TLN1, MAST3, HYCC1, WT1, SNRPD3, AR, SLC7A5, CACNB3, PRADC1, NLRP3, HNRNPH1, ELOVL1, COPA, FOXC1, NME4, ALKBH4, USP12, HEATR6, MIGA1, LIN37, NSUN2, BIRC6, HMGB1, GINS2, HOXB8, MTMR2, RFC5, NSUN5, H1-3, NDE1, RUNX1, RNF6, PLEK2, SLC25A40, ZMYM4, NCAPG, SDCBP, GNE, PELP1, CCNL1, E2F5, EFHD2, PDLIM3, AGL, PODXL, USP24, MACIR, ZNF512B, ZC3H7B, MCM6, H2AC18, NUP37, HACD3, PAK2, H3C2, FBXW2, CDC42EP4, PFKP, SPRY4, MFN2, HAS3, ADARB1, NQO2, HJURP, TTLL12, LRRC8A, ELL2, FAM241B, CDK9, DEPDC1, ALG10B, CRLF3, BIRC3, FOXJ2, UBE2S, ZEB2, CLSPN, GIGYF1, EML6, RAVER1, MPZL1, HMGCR, TMTC3, KAT6A, RDM1, PRNP, SLC1A5, SEC61A1, MRPL42, UGP2, ABLIM1, KLHL23, PPP1R26, CCDC28A, CMAS, SEC24D, CEMIP2, EBAG9, NMU, CADPS2, MAPK9, CLPB, PPP2R5C, COBLL1, RUVBL1, TENT2, TYMS, IL17RB, MAPK8, ZNF230, TMED2, SHANK3, UCK2, PMAIP1, GFPT1, IL21R, GLUD2, H2AC6, TOR1AIP1, ORC1, ZNF45, VPS37B, GRB2, SNX13, VPS13C, APEH, MAT2A, SLC26A2, ARF6, AKR1B1, E2F1, IQCC, KIF18A, GRK3, UBQLN2, HINFP, SRRM2, ASB3, TRAF1, OGFRL1, FAIM, MCM4, G3BP1, MELTF, ZNF614, TAF9B, B4GALT6, H4C16, THOP1, PITPNB, FKBP1B, CLOCK, GJB2, PTMS, RPS2, METTL16, COPZ1, JADE3, H3C15, TMEM200A, IRS4, YARS1, FKBP8, KAT2B, SPPL3, SPTAN1, AGPAT1, EPHX1, SERBP1, H4C9, SRC, KIF15, MAGEA2, JMY, CCSAP, HACD2, CYTH1, ATG4C, EZH2, ACTN1, RNF20, ZNF276, H3-4, FANCM, BTF3L4, ZNF708, POLR2C, NUDT3, DDB1, IFNB1, THEM6, GINS3, CLN6, BRCC3, CNOT6, SNRPA1, DCUN1D5, FAM221B, GLO1, SPRING1, PCOLCE2, MTAP, HSP90AB1, PRPF8, NASP, DLGAP5, PPP1CC, CAPNS1, SMARCB1, SGO2, ZNF317, H3C4, PTPN9, PPP1R12A, DNAJC5, EDEM3, TUBB, TP53, C1orf198, NT5M, ANKFY1, TROAP, KCNS3, MCM7, EXTL2, SHC3, H2AC4, MACC1, PTRH2, ERLIN1, FANCI, TNFAIP8, H2AC21, FXR1, ARHGAP19, UCHL1, MXRA7, EIF4G1, METTL13, RBM26, CD70, ENTPD7, NMD3, HNRNPAB, CLIC4, PGAP4, DNAJB4, RSL1D1, TNFSF12, CDK12, DDX56, RAB1A, ENOX2, BECN1, RAP2A, TSC1, AARS1, CUZD1, LASP1, METTL9, ATG10, SLC39A9, H4C2, TPM4, NEK9, PPARGC1B, LARP1, IFNLR1, PKP2, DDX24, ERLIN2, MUC3A, GRM7, STAMBPL1, CCDC77, TYW3, GATA4, SYNGR2, IK, TENT4A, ZNF449, SNX3, WDR82, ZNF701, DDA1, CCNE1, NUF2, BFAR, MED21, UNC5B, GYG1, CD164, BIRC2, MAGEA12, H4C15, ENTREP1, H2BC1, CENPE, BORCS7, ABT1, MTMR14, INHBB, EFCAB11, BRWD1, PGAM4, ANAPC5, FOXN3, PAK6, LRRCC1, TPI1, SPAG9, KIF20B, TET3, TRIM28, DNAJA1, ALG10, MARK2, DICER1, HPRT1, H2BC21, SOX2, FGF2, MIOX, PPP2R3B, CTTN, TEAD2, MCM2, HNF4G, TNFRSF21, RNF115, BIRC5, RAB2A, ZBTB14, SOWAHC, ENC1, GINM1, CTDSP2, BIK, MAPKAPK2, TRPV2, HERC2, ACSF3, GPC4, SEMA4D, RPL7L1, EME1, SLC35G2, ITGA6, METAP1, CDKN2C, H3C7, MT-CO1, CREBL2, ELOA, PAM, PLXNC1, TMC8, ZNF618, CASP9, CDK17, XIAP, ZBTB43, ARHGAP29, PYGB, ORC4, H4C6, BICRA, SCAMP4, G3BP2, ACADSB, SELENON, ZBTB8B, RB1, EAF1, WNT3, GPC6, SUN1, TPM1, MTSS1, CHST12, CTNNB1, SLC16A6, ARFGEF1, RSF1, RNF40, CEP128, KIFC1, REEP1, ZBTB5, NOD2, CCNO, LMAN1, ZNF384, NAPEPLD, CDCA7, DUT, PNPLA6, DHX37, AHSA1, VASN, MAD2L1, IWS1, P4HB, C6orf132, ELP3, ARGFX, PELI3, PGAM1, SMARCA2, RSU1, ZNF823, DAGLB, MYOF, PRPF40A, RALB, MIPOL1, METTL1, CUL5, ROPN1L, TTK, CENPK, NR4A2, SLCO3A1, RBCK1, DNAJC19, ATG2A, YWHAQ, ZNF644, AIMP2, BRCA2, ENAH, AS3MT, CLK1, SSX2IP, PER1, PMF1, NSD2, PRR12, TACC1, SGO1, CDKN2A, IMPA1, ZNHIT3, ATG5, NCOA2, MTRFR, FBXO4, FIGN, NBN, JAG1, RRP1B, AUNIP, RAC1, PSMB5, PPP1R10, NOSIP, EIF3M, MYB, TMEM185B, FERMT1, EPHA5, RABGGTB, PTBP2, TUT1, VPS45, LRRFIP2, SERPINB1, ZAP70, NOL9, FAM171B, ESR1, SINHCAF, NF1, PLAGL2, TRPC1, ALDH1A2, TMEM200B, UGT8, NCAPD2, CEBPB, BAZ2A, REPS1, RTL10, PKP4, SLC7A11, SLC35B4, NOL6, FARSB, DYRK1A, USP14, CARF, MYL12B, TNPO1, SOCS4, ATG4D, ATG4B, KIF14, ID2, SLC38A2, RALY, PDGFRB, PYCR1, PRPF31, BBS7, TSN, TRIM68, HHAT, RO60, MNS1, RCAN1, GADD45A, TMEM164, STIL, LSM14B, INTS5, PPP6R3, KLHDC10, SEPTIN7, LRRFIP1, MEIS2, YIPF4, H2AC1, KTN1, MSH6, RFLNB, KIF24, TNIP1, CASP1, BCL2L1, GAS2L3, PIGM, MAPK3, PRKD1, ZFAND4, ECT2, FBXL18, SNRNP200, CDC7, ID4, CHST14, MTMR9, SNAI1, GXYLT2, IRAK4, IFNAR1, IMPDH1, MSANTD3, DOCK3, MRPL32, DENND6A, MMS19, H2AC7, ATP5F1B, MED22, ZNF662, IMMT, HACE1, CDK8, KBTBD11, CHERP, ETS1, POF1B, RADX, H2AC17, H4C3, NID1, SLC18B1, H1-1, H3C10, DSN1, XK, CIB2, ZNF226, RBP2, SVOP, CIDEB, GCC2, KCTD15, GDF5, RBL1, PTPRT, KREMEN1, HBEGF, CASP10, PTPRJ, TM7SF2, CRYAA, POGZ, S100A16, AREG, NIPA1, CDC6, CFAP418, ACBD6, FANCE, MSL2, FEN1, UBR7, IRAK1, EIF4G2, DHX30, CSF1R, NAIP, H4C4, ANLN, CIAO1, GPI, CRADD, ALS2, ANKRD11, NUP58, USP47, TMPO, H4C8, STARD7, MKI67, MELK, HDGF, DSCC1, DEK, DENND4B, OTUB2, TJP2, MAP6D1, DIMT1, EPHA2, HEATR5A, CCZ1, ZNF385B, ACTR1A, PPAT, CTNNBIP1, STAM2, KIF5B, H3C11, TPPP, RDH11, NT5C3B, GPR19, FRMD4A, SEPHS2, ORC6, SAMHD1, SNTB2, VAV2, MYO1D, H1-2, COCH, RBBP5, MAP7D3, TMOD3, ELOVL5, TUBA1B, SMC2, MYO1C, PPIF, PCLAF, SARAF, EIF3I, SACK1H, TRIM23, PIM1, ZNF114, RRBP1, H2AC16, NKRF, SLC30A1, ZYG11B, ZNF184, RUSF1, WDR47, FBXO25, CMPK1, TRAPPC10, ZNF623, IMPDH2, EMP1, FAM3C, SRSF2, IL1R1, SUV39H2, CKAP5, RSRC1, TXNIP, SKA3, CEP44, VASH2, MAGEA6, TNFRSF1B, ERMP1, MYBBP1A, ZBTB10, SPRTN, SKA1, SPEN, POLE, REXO5, PRDM4, SIX1, TMEM94, MCRIP2, ATXN1L, MYBL1, RRM2, LARP1B, PFDN2, ZNF747, ORMDL2, GDF11, RRAGD, TNFRSF10B, SLC25A51, KMT5A, GABPB1, PRIM1, FICD, HSD17B10, C19orf47, CYTH3, KIF11, PURB, RAB11FIP2, PHLDA2, FUT8, MAP2K1, EPDR1, INSIG1, CDKN1B, RUNX1T1, CDC25A, DFFA, EPRS1, CCNE2, DDX19B, BLM, MCAM, SPI1, CDK1, EDRF1, ERCC6L, SEPTIN10, DIABLO, PLCG1, MINDY1, ASPH, PRPF38A, VPS37D, CEP41, STAG2, ZNF3, KCNH1, GPR37, ZIC5, TNFRSF10A, FANCA, HSPA1L, SLC16A7, APOBEC3F, ZWINT, CASP6, GPR180, STMN1, WWC3, TMEM97, TM9SF3, BMP3, MLLT1, PARM1, STK3, CYP24A1, SYT1, KIF20A, PEG10, NRG4, NUP98, CHCHD5, ALDH3A2, CDK4, TUBGCP6, SLC35F3, KIAA1549, ITGAV, PRKCA, TCHP, SLC10A6, UBA5, RNF169, H2AC20, PLEKHG2, ZNF551, MMP20, MEX3D, CCL22, CDCA5, FASLG, TXNRD1, RASSF5, LTA, KMT2A, PSMD6, PTPRG, NRARP, KCNH2, TCF7L2, UBA2, KHDRBS3, TMPPE, CEP19, MND1, FN3K, ASH1L, FBXO28, ZNF200, HSPA1A, SEC31A, ALCAM, ARHGAP33, ZNF460, DCTN5, MT1F, MEPCE, EFTUD2, CCDC32, NFATC2IP, HDLBP, PHF20, APOL2, PRRT2, ZFR, ZNF273, MRPL50, CCNY, PSMC5, HNRNPM, H3-3B, GEMIN4, CCNA2, TRIP12, PPP1CA, AKR7L, MTMR4, HAUS8, EFNB1, DRG2, L1CAM, FAAP20, CLVS1, SCLY, NUCB1, PABPC4, YME1L1, HMMR, GXYLT1, CPT2, FAHD1, SIGLEC8, ZSWIM3, MAX, RAB5C, GORASP2, UCK1, SYMPK, CRK, IL1RAP, NUDT5, KRAS, GMFB, ANKRD6, FAF2, IL15, ANXA4, COX7C, ARL2BP, E2F3, THAP7, SLC71A2, SYNM, ZMYM1, PSRC1, SPTBN2, VASP, SLC7A6, RTL8A, JARID2, FADS1, CAMK4, ECH1, ZNF793, ZNF395, EXO1, CEP85L, GATAD1, TOR1B, SUPT5H, PPA2, OSBPL8, COL4A1, NEIL3, RBM4B, RGP1, FBXO5, NUDT15, UBE3C, CYCS, MRPL43, TAF1D, NF2, APCDD1, MSANTD2, CBX3, LAMTOR5, SEPTIN1, ANAPC15, MDC1, SH2B3, EHD1, RBM8A, BORA, CIDEA, FBN1, PERP, KIF4A, PIP4K2C, NSDHL, PTEN, PDXK, GANAB, TGIF2, AXL, NNT, RIMKLA, ZNF443, TTF2, DEGS1, ELK3, DDAH2, HERC1, IRF1, NAV1, FGF11, LIPA, TLE3, PPARG, AMMECR1, EMC1, A4GALT, SGCB, CRAMP1, ZNF267, NTAQ1, OPHN1, SMAD3, KNL1, WDPCP, CAPG, CKAP4, MAPK1IP1L, BAZ1B, RAB32, ATXN2L, KLC1, FUBP1, POFUT4, C5orf22, HSPA1B, DSP, H3C6, USP18, ILDR1, H2AC8, NUP214, KLHL22, GNRH1, POLD1, EFS, KIF2A, MTR, SIRT7, TMEM106A, ZNF519, RECQL4, KCTD12, TGFBR3, BAX, BTC, C17orf58, ANKS1A, CLIC5, ASXL1, FAH, ZNF148, TNFRSF6B, CBS, PRR3, SF3B2, SHCBP1, SIRT6, ME1, REEP4, PPP1CB, ZNF556, NAMPT, CAPZB, SFXN2, RICTOR, CCL3L3, ZYX, PLS3, CDT1, RCN1, GDI1, NDUFV3, CDCA4, MAP3K14, ASPNAT, PPP1R11, HSPA13, CDKN2AIP, CDK6, KLHL8, PKMYT1, RNASEL, GAB2, PSPH, PDGFRA, PTS, RADIL, RB1CC1, RAB35, RAB23, PRRC2A, AASDHPPT, GPSM2, MDM4, EXOSC10, SIX4, UNG, ZNF598, TBL1X, B3GNT5, TMED10, TPX2, MARCHF5, ESYT1, SNRPD1, MAP3K9, BUB1B, ZDHHC23, YIPF5, TIMM22, RNF26, NDST1, YBX3, MCL1, SMAD4, TDG, BIVM, CRYBG1, TRAP1, WWC2, IL17RD, AKR1A1, DMAC2L, CAMTA1, MCM9, PCNA, KLF12, FLOT2, SLC4A2, DNAJB9, RGMA, PTPN11, HASPIN, DNAAF3, CCDC15, E2F2, NOD1, DEAF1, DPH1, SIRT1, PHB2, TTPA, GTF3C1, RPS7, SH3BGRL3, MTHFD1, C1QTNF2, RUFY3, UBE2W, OPA1, CMTR1, CPEB3, UPP1, PACSIN2, TXNL4A, LARS1, CLK4, PCYOX1L, ZMYND11, ZC3H4, AAAS, QTRT2, TEDC2, D2HGDH, ACVR2B, LDHA, NFIX, CASP8, ARHGAP42, H1-5, GATM, PARP16, TIMM29, PRSS23, SNX9, DYRK2, CEP170, THAP12, BICD2, GDI2, SACK1D, SFR1, ARHGAP11A, MTERF3, API5, WNT1, TOP2A, CPSF6, HELLS, HYOU1, RAB8B, COA8, SLC2A3, TOMM40, TPCN2, MRPL4, NAGA, ANP32B, SMARCC2, TMOD2, TICAM2, LLPH, NCBP1, NCEH1, KANSL2, PRKD3, CLTB, DAZAP2, CNOT4, C11orf24, DNAJA3, TUBGCP3, MLLT6, PCSK9, FAM241A, RIC8B, RAD1, BCL2L13, NAA50, H3C12, NOTCH2, MCCC2, SSRP1, CSE1L, C2CD2, S100P, ATP6V1E1, LAMC1, MANF, CMTM6, STX1A, ZNF70, IL6ST, VEGFA, DACT2, AHNAK, TBC1D9B, SCRIB, RAPGEF1, ZNRF3, ILRUN, AKR7A2, HHLA1, FBXL19, H4C1, SHMT1, RNASE4, MOV10, SATB2, LAYN, AIP, KIT, MAGEB2, ALDH5A1, CFL2, USP54, GCH1, TMTC1, BCL2, XPC, KCNMB4, AP2B1, TWF1, YIPF3, HCFC1, SNRPB, XPO7, HNF4A, CS, PITRM1, H2BC26, RTN4, H4C14, LMCD1, AKAP13, VCPIP1, CAPRIN1, PLEKHF2, GAS1, G2E3, GDE1, ARHGEF26, EPOP, PIP5K1C, RIPK2, KDM1B, IRF2BPL, DDX6, USP1, SKI, HADH, HOXA10, CASP3, CHCHD10, GULP1, BLTP3A, PLEKHA2, CHSY3, SH3BP4, OBI1, LAMB1, ITGA11, PPARA, HES6, TMEM109, H2AC19, SRSF1, CGNL1, USP22, MAP3K7, NUTF2, FANCD2, HADHB, SMIM14, PIP4K2A, MRPL13, TFAP2B, PPIP5K2, YOD1, H4C5, ZNF248, UBE2K, PRPF40B, HP1BP3, TFRC, LRRC40, PRDX3, CLSTN1, FZR1, H4C12, SARS2, WWTR1, ART4, FAM20B, PCNT, TREM2, LGMN, TMTC2, ASF1B, AKAP11, NOTCH3, SURF4, MORC4, IL10, NSG1, TNFSF13B, PARP1, PDXDC1, TMBIM1, PHF12, RPL22, MCFD2, INTS15, PRRC2B, C1D, CASP14, CRABP2, TMEM167A, CIAPIN1, ARHGEF40, TBC1D1, TRRAP, RBP7, RAB3B, LRR1, HIC2, TNF, RNF146, TSKU, ZBTB18, ATP1A1, YIPF2, HM13, PKN3, YBX1, H2BC17, CEP55, PLCE1, CSGALNACT2, TRMT2A, WASF2, CDAN1, KDM4A, PTPRE, PLIN3, TLE4, CACFD1, ACSS1, HACL2, CDC37, DBNL, MYO18A, GOSR1, BRCA1, TICRR, BCL2A1, H2AC25, NOTCH1, UBE2Z, SMIM21, NEUROD2, GMPR2, CBX1, PRICKLE1, POU2F1, HNRNPL, RASSF3, CHD7, ZNF85, DBT, MBTPS1, H2AC11, APOB, CAND1, VAMP8, SETD3, CHD4, PHTF2, DDX50, SP8, ATG7, TERT, ZNF365, MAN2A2, CTCF, DNMT1, KNTC1, TOM1, NEIL2, RUSC1, UHRF1, SMC3, LETM1, MRRF, SSBP2, ENPP4, SYNE2, MAP1B, B4GALT3, SH3GL1, AREL1, DCAF7, SNAP23, H2BC3, TSPAN14, AAMP, AKAP7, RPL37, TMEM169, RSBN1L, COTL1, CKAP2L, C18orf32, YWHAZ, ZNF677, EIF4B, SPC25, SUGT1, RPS6KA1, SEPHS1, ASPM, TCFL5, S100A14, TTYH2, DCPS, SULT1B1, ABHD15, SMARCC1, PRPS2, BMP7, CAPN1, PUM2, ALKBH5, MRPS9, NEDD1, APAF1, OGFOD1, TCOF1, FAM50A, C6orf47, FHIP2B, ZNF776, HDHD5, MYO5A, ZXDB, MOAP1, PARN, KPNA1, EGR1, RRP36, B4GALT5, ZNF346, UACA, DAZAP1, RFC4, LEAP2, CA8, SF3A1, ERRFI1, AGTR1, TRIP13, TMC7, PCBP2, RPL23A, HOXB3, POLR3E, ETV7, TIGAR, EFNB2, H4C13, GIMAP2, GRINA, CDH1, PTDSS2, TRAF3, SGPP1, ZNF215, TIMM50, ZFYVE27, SNX18, MEGF8, YY1, CENPA, POU5F1, ECD, BAG3, SAA1, ESYT2, GPANK1, ABCB10, MAGEA3, EIF1, UST, RASSF9, SCMH1, DHCR7, TANGO6, PARP15, BRIP1, GMEB1, NT5C2, PRKN, CCT3, CD27, NUP62, TACC3, CILK1, C1QBP, PROSER1, EXT2, RAB6C, SF3B3, CCDC174, FAM111A, THAP1, VCL, PWP2, GEN1, DCP1A, UBE2V2, NFKB1, STX6, MIS12, ACTG1, LMNB1, TMEFF1, H4C11, COPS7A, YDJC, TBCEL, ATP6V1G1, RPAP2, XRN1, RNF167, SERTAD4, ARMC1, POP1, TBC1D22B, PHF6, RRAGA, ASRGL1, TEX30, UTP18, GAREM2, ZNF611, CD44, DUSP18, VCF1, DAPK1, CDC14A, ACSL6, ZFP1, MAP1LC3B, CKB, U2SURP, CDCA2, INKA2, VAV3, SULF2, SENP5, TRPV1, SENP1, TSEN34, GAPVD1, RHCG, MMP7, RHOA, GPR156, GALNT7, UBFD1, DHFR2, RPS6KB1, PRPF19, AHDC1, SLC35B2, GATAD2B, NWD1, IGF2BP3, TRAK2, MFSD8, TENM4, HNRNPUL1, INIP, EEF2, DOK2, INPP5F, CORO2B, RET, C18orf54, MRNIP, BMAL2, ZNF101, DGAT2L6, SNX10, SYNRG, LIMS1, MBD6, KIF23, POLQ, CHM, RAC2, NOB1, CAPN15, NPM1, IRX4, ADO, SUSD1, ID1, RFWD3, PAPLN, H2AC13, PIF1, NLK, SLC37A4, ARL4C, DTYMK, TP53BP2, NELFCD, H3-3A, CCT2, FOXD1, ARMC7, SNRNP70, MRTFB, TK1, AP5M1, DST, BCL9L, LCN10, KIF5C, SOAT1, LRP8, APOBEC3B, NCAPH, SERAC1, MKLN1, POFUT3, PGM3, SMARCA4, AIFM1, CD40LG, SEMA4C, CCDC14, AKR1C2, MST1, IL6R, ARHGAP1, EPS8L2, MTA2, PRICKLE4, ATAD1, RHOV, NMT1, SLC6A16, TFCP2L1, ATP5MC1, BARD1, BTRC, OSBPL10, SMARCD1, PASK, POLA2, TRMT9B, FZD1, CNEP1R1, CIT, IPO8, KCTD10, PEX11B, BBOF1, ODC1, TOPBP1, CACNG8, CKLF, TES, HNF1B, H2AC12, POLL, ARCN1, PIK3CG, ST3GAL6, PHF10, FAM222A, RAB3GAP2, NKX3-1, LEF1, MCRS1, ADI1, LHFPL6, ATXN7L3, XRCC6, SLC48A1, TATDN2, SSX5, NEK8, TGM2, PHF8, MCM10, RECQL, CHEK1, PTMA, ANG, AP1S2, TENT5A, FAF1, H2BC11, UBL3, FZD4, TBC1D31, IRGQ, RBM33, TP73, PPDPF, PXYLP1, TRAFD1, BMPR2, TPD52, LRRC28, H3C14, PUS1, ZNF350, CCDC121, MIS18BP1, CCDC47, SLC68A1, EVI5L, AFAP1L2, EPS8, ENDOD1, PLAU, NREP, CCS, AP2A1, DIS3L, KHDRBS1, UBAP2, NHLRC2, NONO, STX7, PRRC1, CHML, MYH14, SLC46A3, NFIA, EMC8, GFRA1, RPL8, PIP4K2B, MED15, RAP1GAP, CIC, MIB1, ATP5MG, MEX3B, FANCG, ADGRG3, HOXA13, NCOA3, PHRF1, ZNF71, TICAM1, KLB, UBASH3B, KMT2D, CDC23, ZDHHC2, DNAJC11, CLIP4, UBR1, NOL3, MLXIP, STAM, TMEM204, DLG5, KIF22, BASP1, EEF1A2, TFAM, MCM3, KLF10, DPP8, UBXN2B, NDUFS6, TOMM5, LTBR, MAP3K3, TMTC4, PAFAH1B1, SPAM1, C5, NUFIP2, UBR4, HYCC2, EP300, SCO1, CNOT1, ATG4A, TRAIP, L2HGDH, HHIPL1, MAP3K1, S100A2, ACOT9, RPL9, HMGA2, SON, CDK2, FNDC3B, PM20D2, RHOBTB3, CTDSPL2, SLC25A15, GLUD1, RPS3, BAK1, DNAJB6, TAOK3, CASC3, SH3BP5, ELMO2, SSTR2, SEC23A, MXI1, LNPK, FIRRM, NPVF, ITGB3, GAL, PRIMPOL, IMP3, CDC20, RMDN3, NAB1, ATAD2, CENPF, NUMB, CASP7, ITGA3, POLR3A, CCT4, HSPBAP1, ISOC2, WASHC5, ZMAT3, CRYBG3, NPPC, UBE2D2, PSMC3IP, GTF3C3, PTCD3, TASOR, STRAP, CENPI, PDHX, DUS1L, BAG1, BLOC1S6, MAZ, SLC35G1, DDX21, BACE2, NCBP2, TRIM59, RPL12, NUCB2, HESX1, RBM15B, MYC, TOP1, SLC3A2, ANK3, SAR1A, LIN9, PHF19, CTIF, PTK7, E2F8, ARHGDIB, RMI1, HOXB9, INTS10, POTED, SPTBN1, GALNT12, FOS, TRAF2, ATF1, SLC30A7, NFE2L1, WDR36, RNASEH1, EBNA1BP2, CCZ1B, CENPU, ERFE, RAD51, BNIP3, POLA1, PPP3R1, DYRK3, SFN, ZBTB33, FBXO36, HDAC1, NOXO1, FLYWCH2, NUFIP1, CYFIP1, GFOD1, DHX38, CTH, HINT3, ATP13A2, TOLLIP, TAOK1, MRPS26, SLF1, GUCA1B, DGUOK, CTDP1, MDH2, SYNGR1, SOD2, LYRM7, CPAP, SMCO4, RAB27A, PSIP1, SAYSD1, ADGRG6, MKNK2, DDX10, NTMT1, HIF1AN, TCF7, ERBB2, CENPQ, MCMBP, CD40, IGDCC4, H3C1, RAD54B, CCND3, CTC1, DHCR24, ZDHHC16, ZFP30, CDKN3, FLNA, TNRC18, IL7, TOR3A, ANKRD17, KDM4D, SLC25A33, FAXC, SORT1, PIGT, WDR12, STRIP1, MACF1, MSN, ATOH8, SPON2, FASN, COQ3, MTFR2, H2AC15, MRE11, PTGES2, TECR
Column: mmc6.xlsx-Sheet1-Unnamed_2
Caption: Multimedia component 6

Paper: PMC7520427 (part 1 of 2)
